Paper: PMC6467342
Gene lists read by software from the paper's tables and supplementary files (Rummagene). Names were converted to human gene symbols, whatever the organism studied; row order is not kept.

Column: blctt-8-011.nxml--Kinase
Caption: On page 2, **Table 1**  Inhibition of kinases by different TKIs approved for the treatment of CML and/or ALLABL1T315IFGFRVEGFRPDGFRKITFLT3SRC
Genes (6): ABL1, FLT3, KDR, KIT, PDGFRB, SRC
